Paper: PMC10812796
Gene lists read by software from the paper's tables and supplementary files (Rummagene). Names were converted to human gene symbols, whatever the organism studied; row order is not kept.

Column: animals-14-00240.nxml-Table_1-Gene
Genes (13): BAX, CASP3, CAT, CCND1, CDK4, CYP11A1, GPX1, HSD3B1, PCNA, SIRT1, SOD2, TP53, XRCC6
